Source: Rummagene, which extracts columns of genes from supplementary tables. Genes are given as human symbols even where the study used another organism, and not in the table's order.

Genes (6): CD19, CD22, CD33, ERBB2, TNFRSF17, TNFRSF8
Column: cdr-8-34.nxml-Table_1-Targeted_antigen

Paper: PMC12366496
